Paper: PMC8406002
Source: Rummagene, which extracts columns of genes from supplementary tables. Genes are given as human symbols even where the study used another organism, and not in the table's order.

Column: main.nxml--Gene
Caption: as an endogenous control. The primer sequences used are listed in Tables 1 and **2**  Primer sequences for monkey genes examined by quantitative RT-PCRFN1COL1A1COL4A1ACTA2aPTENPDPK1PIK3CAPHLPP1BMP7GAPDH
Genes (9): BMP7, COL1A1, COL4A1, FN1, GAPDH, PDPK1, PHLPP1, PIK3CA, PTEN
